Gene lists read by software from the paper's tables and supplementary files (Rummagene). Names were converted to human gene symbols, whatever the organism studied; row order is not kept.

Genes (7): CFTR, CYP2C19, CYP2C9, CYP2D6, HLA-B, TPMT, VKORC1
Column: v1.xml-Table_4-Gene

Paper: PMC4308414
